Gene lists read by software from the paper's tables and supplementary files (Rummagene). Names were converted to human gene symbols, whatever the organism studied; row order is not kept.

Genes (7): TLR1, TLR2, TLR3, TLR4, TLR5, TLR6, TLR9
Column: MI2012-949157.nxml--TLRs
Caption: The TLRs and corresponding ligands, their impact on innate immune system are described in **Table 1**  Toll-like receptors and their ligands, target microbes, and effector molecules are describedTLR1TLR2TLR3TLR4TLR5TLR6TLR7/8TLR9

Genes (6): TLR1, TLR2, TLR3, TLR4, TLR5, TLR6
Column: MI2012-949157.pdf-0-TLRs

Paper: PMC3425885
